Gene lists read by software from the paper's tables and supplementary files (Rummagene). Names were converted to human gene symbols, whatever the organism studied; row order is not kept.

Genes (21): BUD13, DDX3X, DZIP3, ILF3, MATR3, PTBP1, PTBP3, PUM1, PUM2, QKI, RBM10, SAFB2, SART3, SRSF3, TARDBP, TRIM26, YBX2, YBX3, ZC3H10, ZC3H7A, ZC3H7B
Column: v1.xml-TABLE_1-RNA-binding_protein

Paper: PMC13686912
